Source: Rummagene, which extracts columns of genes from supplementary tables. Genes are given as human symbols even where the study used another organism, and not in the table's order.

Genes (10): ATP5PF, F10, F11, F12, F2, F3, F5, F7, F8, F9
Column: polymers-15-00209.nxml--Formulation_Code
Caption: are presented in Table 1. The composition of the 15 runs is listed in **Table 2**  Composition matrix and the observed values of the prepared FLZ-nanoparticles based on the Box-Behnken designX1F1F2F3F4F5F6F7F8F9F10F11F12F13F14F15

Paper: PMC9823753
